Paper: PMC10719089
Gene lists read by software from the paper's tables and supplementary files (Rummagene). Names were converted to human gene symbols, whatever the organism studied; row order is not kept.

Column: 41591_2023_2635_MOESM6_ESM.xlsx-3D-3F_-_TPM-Ensembl_Gene_ID; 41591_2023_2635_MOESM6_ESM.xlsx-3D-3F_-_TPM-Gene_Symbol
Caption: **Source data**  Raw data are already provided in the NCBI Sequence Read Archive. Added processed data underlying the figures
Genes (16): S100A9, SERPINA1, PTGS2, IL27RA, SLAMF1, IL1A, TLR2, CXCL13, NLRP3, CXCL9, CXCL8, MMP12, GZMB, IFNG, IL1B, TNFRSF4
